Paper: PMC5127772
Gene lists read by software from the paper's tables and supplementary files (Rummagene). Names were converted to human gene symbols, whatever the organism studied; row order is not kept.

Column: NIHMS814330-supplement-7.xlsx-Sheet1-Unnamed_1
Caption: phylogenetic tree; and only 12 mutations, including PIK3CA, were incompatible with the phylogenetic tree (**Supplementary Table 6**)
Genes (136): ATP12A, MCAM, WDR83, LYST, IRS2, DLGAP5, ERLEC1, TRIM48, SAMD7, PCDHB7, TRAK1, ZEB1, TENM1, HSP90B1, ISY1, ARHGAP12, PREX2, DLGAP4, OR52N1, DUS3L, GRAMD1B, SFRP4, BRWD1, TECPR2, HOXA2, PCDHB10, ZNF555, SLC15A5, ASB13, ZZZ3, ATP6V0A4, CD48, FURIN, FAM186A, C5AR2, PHOX2B, TTLL11, TENM3, PIK3CA, CCDC170, GPAT2, ZFAT, OGFRL1, ZMYND12, OR5W2, TCF4, NOD2, LGR5, PCDH17, KIFAP3, CCDC7, TIGIT, CEACAM1, PLA2G2A, BCL2L13, RADIL, DNAJC5B, ABCA7, POLD3, DNHD1, ENTPD8, LRRCC1, PLXNA4, AMH, CABIN1, NOTCH1, AHNAK, CHL1, PRR35, KRTAP10-12, ANK1, TLR4, USH2A, ZFHX4, TRMT11, NF1, IFT172, PTPRB, FKBP9, CHD2, FAM221B, TTC7A, CCND2, IQCH, CDH7, TRPC3, DAPK2, FMN2, C2orf69, GAB3, CHKB, CIMIP2A, CYP51A1, C6, BTBD19, MINAR1, DNAH5, SLCO3A1, COL10A1, LRIF1, TIAM2, LMLN, FBXO17, SCPEP1, CAPN9, PCSK5, ZNF19, ZNF468, OR10AG1, AFAP1, LPA, RNF225, SI, ERICH3, LCN6, CASP8AP2, AGXT2, PCLO, KRTAP19-6, PHTF1, ZC3HAV1L, HCN4, CHSY1, EPHA5, PYCR1, EPRS1, CACNG8, DSPP, DOCK6, SULT6B1, ABCB5, NFE2L2, OVOL2, ZNF273, CBX2, FLG2

Column: NIHMS814330-supplement-4.xlsx-Sheet1-Unnamed_1
Caption: 1,427 genes and 568 silent mutations were identified, with a validation rate of 90% (**Supplementary Tables 2**)
Genes (1876): DCST2, ATXN2, LPCAT4, AFF3, NIM1K, YEATS2, VAMP1, UTP11, CARD14, NKX6-1, OR6C75, TRPM2, ARHGAP29, TENM3, ERAP2, CHD2, ZNF750, ATR, ZC3H12C, PACSIN2, EBF2, NAV3, AURKA, ENOX1, SRRM5, CEP295, ACTL7A, TRIP6, DRC7, PVR, CABIN1, HEATR1, CD48, FLAD1, OR10AG1, DDX18, PEA15, KIAA2012, ZNF496, DOCK4, LVRN, CC2D2A, TCF4, FAM47B, F3, ATP1A3, ARFGAP1, ATP2A1, OR5B17, XAB2, ENTPD5, CCN1, CFAP58, TECPR2, DUSP9, SLC7A11, OPRM1, ZFP42, SAMD7, SIK3, TSPAN5, XRCC2, CCDC88B, PLK5, PHTF1, FAM47C, ZBTB11, TRPM1, NFKBIZ, GNPAT, SMUG1, COBL, PCDHGC5, PPM1D, LIMCH1, MAGED1, OR10A2, KRT31, BRPF3, CCDC7, CCAR2, LRP5, XDH, MSTN, FAT1, DAPK2, SUPT20H, DLGAP5, CACNB2, CDC42BPG, LBX2, OTOP2, KARS1, NOTCH3, ACTR8, AICDA, SLC15A5, SPTLC1, LAMB2, ZNF816, DHTKD1, CA11, MUC5B, OR1L1, CD164, ARHGAP11A, EDC4, SLC12A6, CACNG6, FCN2, HS3ST3A1, SYNPO2, ETV3L, OXCT2, LRRC8B, SLC4A10, PCLO, ELOVL2, CARD19, ZNF385A, PNPLA7, RNF19A, NAALADL2, L3MBTL3, MAPKBP1, RESF1, DUSP21, PNLDC1, OR5H2, RGN, NKX3-2, RILP, BBC3, GNA12, DCAKD, MAN2A2, HERC5, SLC8B1, DCX, NFX1, CLEC4F, RAB11FIP1, BCR, ABTB3, DCAF12L2, ALMS1, OTOG, HEATR5B, UBN2, USP28, CELF2, COL4A1, CBARP, THAP1, HID1, ASH1L, SH3RF1, B3GALT2, NBEA, ITGAM, DENND1B, IKBKE, BCL2L2-PABPN1, PREX2, IGF2BP2, MAP3K9, PEDS1, GRPR, CDC50B, TENT5B, TPM2, FAM131B, PLEKHA7, LGI4, KCNU1, S100A16, ABCF1, ARHGAP45, SLC12A3, RYR3, ABCC9, CFAP141, FXR1, ITPR2, TCHH, SERPINA4, VIL1, ALPL, KCTD19, CSMD2, ZNF544, POLR1A, LRP4, CHSY1, VWCE, PRRC2C, MOV10L1, RHO, FCN1, CHN2, BLMH, SH3BGRL2, HEG1, MINDY1, MUC3A, OR4C12, HERC2, THOC3, ZNF703, ZNF92, ZNF831, KCNJ6, INPPL1, ARHGAP44, PITX3, ZSCAN2, TTC7A, CBX2, PPM1N, OLFML3, MYL1, ATP6V0A1, LSR, UBAP1, BMP2K, OR1C1, MAST3, NPTN, MAPK13, TRIM48, HIC2, CDT1, PSMC3, KCNH6, IQCN, BMPER, HIPK4, PCDHGB5, PPP1R9A, SIDT1, SCARF1, DNMT1, INTS13, SPRED2, HYDIN, OTUB1, ZP1, CCER1, NUDT17, TBX18, FAT3, QRICH2, SPMAP2L, PCYT1B, ZNF566, TMEM106A, PNISR, CREBBP, CORO1B, LSM10, ZMYND12, KCNH2, FAT2, ZBED8, ZMIZ1, BMP2, CD101, MTOR, RAPGEF3, VAC14, TGS1, RASA1, FSIP2, NF1, SUN1, LAMA2, RNF111, KMT2C, METTL25B, KRT34, NFE2L2, CFAP251, ADGRG6, IRS2, SEMA3A, TG, SVOPL, SAMD4B, LEF1, RPN1, SLC17A4, C8B, PALM2AKAP2, AGAP1, GRIA2, PCDHGB2, ABCA13, GIMAP2, NCAPD3, PER1, CYP51A1, SHROOM2, PPM1L, RGL1, NPM3, ERLEC1, MCM3AP, SYS1, SPTBN2, ZNF585A, FREM2, TP73, UMOD, WAS, TSPYL2, ZFHX2, TFCP2L1, MAP3K15, GOLGA4, PELI2, NPAS3, GOLPH3L, CD300LB, TRMT1, KEAP1, METRN, CCR9, DACT1, PON1, PTPRT, PRDM16, MUC4, ZC3H4, C9orf152, NTN5, HDAC9, TRAP1, C3, KLF1, SNRK, CACNA1F, BICD2, CD151, HOOK3, VCPIP1, TFAP2B, OXR1, DOCK3, WASL, B4GALNT1, BLTP2, SYT13, VSTM4, MTR, MYH10, ACTMAP, EPB41, MOB2, RBL1, C9, BEGAIN, DUSP5, MEPE, MYO7A, TP53, WRNIP1, TRIM72, MFSD1, GPR135, NOD2, NMD3, ALDH3A1, SNAP23, WDFY2, STRN4, ACTA1, TNC, PLS1, ALCAM, F9, CELSR3, FER1L6, DOCK8, AHNAK2, DSPP, ITGA11, PGLYRP1, H2BC26, GLB1, AHDC1, SEMA6D, PAM, PHACTR1, KMO, SLC39A12, DCLK1, RUSC2, LRRCC1, LOXHD1, ZNF451, MTMR12, RASGEF1B, KANSL2, H2AC21, HECTD4, ZCCHC17, HDAC1, FBXO41, CAMTA2, NPTXR, ZFP92, CALHM5, CLUH, DNAH9, OR7C1, DGKG, NCEH1, DNAH8, ZBTB4, NEB, FURIN, RYR1, GRM1, VPS39, PLEKHG4B, NEO1, GP5, POM121L2, CUX2, TCEAL6, RTN4, ERG, TPST2, ALPK2, PTK7, MAGEB10, DNAH2, PPP1R18, SGSM1, ITGAL, ATG2A, FASTK, TSC1, NOTCH1, LONRF2, NOP53, LARS1, SYNDIG1, PHEX, FOXP2, COL6A6, ZNF628, FGD1, ELFN2, CD24, RECQL4, AP2B1, CYP2E1, NWD1, HJURP, CSF3R, SPPL2C, SLC18B1, PHOX2B, SRC, BTBD8, KRTAP13-3, ACSS3, WNK3, FRG1, CLDN16, CXCL10, RPN2, LHX3, TBXA2R, ARHGAP31, BRCA2, APOB, WDR48, DACT3, PDILT, OPRPN, TENM4, CBY2, FOXG1, FSD1, BRS3, LAMB4, CEND1, IL17RA, NCAM2, ZNF385D, TTI2, CCDC154, NECTIN2, PCDHA1, CAT, TEK, BEND4, GFRA3, ATP1A4, TPSB2, PTPRC, ITSN1, CEP55, DUOX1, CENPB, IRX1, PIANP, XIRP2, PRKG1, PAK3, RUBCN, SDK2, CYP2U1, RPP38, ARMCX6, PRC1, RBFA, ZNF585B, TOLLIP, MS4A14, TNRC18, SLC13A5, PALM, MEFV, SLC6A8, SLC35G3, CFAP36, SKOR1, ANKRD49, KCNA7, DDR1, ADAMTS13, TCEAL3, CHD3, CTNS, KIAA1210, IL27, SOFU1, PHACTR4, LRIG1, POLD3, KANSL3, UFD1, NCKAP5, BDH1, DHX8, ROBO1, MYH6, C2orf69, DCAF12L1, PCDHA8, RABL2A, ZMIZ2, ITPRID1, MTCL3, SBF1, DHX57, UBE2O, HMX3, CHKB, LRP6, RPL13A, RPTN, TTLL11, MISP, DNAI1, ACTN2, DPM2, ECD, TLR4, BAD, GPR156, JARID2, GCN1, SLC14A1, CASP8AP2, KCNH7, OR8B2, BICC1, PSMD1, NACC1, MAP7D2, SHISA7, PPARGC1A, DSEL, TTLL5, DSCAML1, RINT1, FKBP9, CLPB, EPRS1, ADGRA3, FKBP15, MYH3, UBQLNL, RARRES1, TRDMT1, BSCL2, XRCC3, PTPRB, VCAN, PLEKHB2, SYNJ2, FILIP1, EHMT1, TLE3, KIT, CACNG7, DRGX, SEZ6L, SETD1A, UTP20, PTPRD, TRIO, KLHL14, FCRL2, ZNF157, FMN2, CNST, ADAMTS10, NUP214, USH1C, SBNO2, OR1D2, CBL, ZNF257, ZSCAN12, DDX10, CITED2, ACOXL, ZWINT, NLGN4X, OPN1SW, ATF6B, TENT4B, ZNF530, MED13L, PCDHA10, WWTR1, CHRNA1, NPHP1, WNT3, NKAPL, GABRA1, SVIL, VARS2, AHNAK, CPAP, BACH2, CRABP1, ACSL1, HMGCLL1, SPATA3, SH3YL1, CD79A, ZIC4, ZNF468, AKAP9, CATSPERD, ZFAT, ATP9A, NR2C2, TMEM109, ZNF587, LOXL2, BMP6, CHD6, ESYT1, ACACA, IGSF10, PLEKHH2, DHX36, RAB29, ANK1, HCFC1R1, CCDC85A, MAP3K5, AFF4, CDK5RAP1, PHF14, GSDMB, ZNF845, ABCC11, LMLN, KCNT1, FAM216A, DIP2B, SI, NSMCE4A, RARRES2, TDG, NEIL1, IFNA13, TFB1M, PABPC5, FGF17, MYL10, DNAH3, ASB15, DMRTB1, CCDC77, HNRNPU, GLYATL1, KAT6B, TTN, TBC1D16, UBXN2B, ANHX, TLL2, TAAR2, AKAP13, IFT172, MMEL1, ATP5F1A, SYNE2, PCDHGB1, DDI1, SPATA7, SDHD, GARIN3, GARIN5B, CARM1, ZNF174, ZNF486, CFAP77, OTOF, BRWD1, SLC35D4, ABCA7, KNG1, GUCY2D, IL20RB, CAPZB, AGER, RBBP5, MFAP1, MCAM, SLAMF1, TECTA, CHST13, DNASE2B, PTHLH, MUC6, USH2A, ARHGAP17, OR52N1, CDK17, PKHD1L1, DGKE, KIRREL1, RNF225, ASB18, MAGEC1, SF3B2, HMCN1, PMEL, PCDH19, PWP1, GRINA, ORMDL2, RNF220, RSBN1L, GSX2, BRMS1L, PIGL, MEOX2, TMEM132E, C17orf75, JPH4, TRPV2, ANGPTL4, ANKFY1, SKIL, USP38, NCOA5, RBFOX1, ACVR2B, HLA-B, NOL8, ENG, CEP170, ARHGEF15, ICE1, NLRP13, SLIT3, ZNF695, GJB7, TFAP2A, SOWAHD, ACSM2A, WWP2, ABCA3, CASQ1, CFAP90, MUC17, FAM135B, TMEM150C, SLCO3A1, TIRAP, TRAK1, AZI2, H6PD, LIPH, MACF1, SNX18, APOO, FGFR2, CEP192, PIGG, TMC4, MYH4, ADGRB3, HIVEP1, CDK5RAP2, PSD2, KRTAP10-12, IQGAP3, STRC, TRIML1, ANGEL2, RADIL, TM7SF2, OR4N4, SLC9C2, PLEKHJ1, NID1, ARRDC2, SFRP2, CCR6, CIZ1, VNN1, FAM47A, ZNF91, DDN, RHPN1, MAN2A1, GTF2IRD1, HELQ, DPYSL4, LEPR, NLRP1, FLNC, LMTK2, ZNF273, IQCH, ELMOD1, PCDHGA5, CCDC88A, STEAP1, GIPC2, TSNARE1, SIRT6, PHLDB2, SLIT1, ATP6V0A4, TLN2, SLC13A2, OR5W2, FAF2, UBR5, RBMXL3, SLC35A2, VPS33A, SLC23A2, PPP1R35, SMC4, PKP2, CS, PRDM15, PBOV1, CCNF, FOXJ2, SYNE1, RHOU, SOX17, KCNA6, NRXN1, OR5A2, DENND3, EIF2AK1, NOP14, ANKS1B, ABRA, TRAPPC9, SLC6A3, VWA5A, NCOR2, GCC2, DNAH17, KLF15, SP9, SLC10A5, PEAK1, PLXNC1, SULT6B1, CBLN3, IQCJ-SCHIP1, RANBP6, ADAMTS19, CSH2, WDFY4, KIFAP3, MSH3, GRM7, CDYL, CIMIP2A, ZNF675, COL10A1, TRMT11, TRAF3, CRAMP1, DAAM2, ITGAD, ZNF264, MYO3B, GABRB3, FGF8, CEP89, PREB, MAG, AARS1, ABCC1, UNC13A, MRAS, APOC1, GRWD1, MUC12, MFSD11, ESX1, AMIGO3, TNNT1, SLC12A7, SPAG8, ZNF827, BCAR3, TRAF7, KCNJ3, COL5A3, BASP1, ZC3H12B, MAGI2, ROBO4, ZNF19, NIN, GNAS, H2AC20, PLCL1, MDN1, EPB41L4B, KYAT1, JPH2, NRXN3, PCSK4, OR10H2, CCDC136, PCDHB7, CAPN9, CLDN12, TPI1, APTX, BRDT, PCDHGA12, NCOA3, GABRB2, ZNF280C, FRMPD2, CLIP3, SYCE1, GKAP1, WSCD2, DBH, ACOD1, ZNF652, TMCC1, CCDC170, SH3PXD2A, TFIP11, ERCC6, MADD, MED26, ME3, ZNF775, PAX8, FAM50B, GRM3, OBSCN, SHROOM1, PTCHD3, NUMBL, DCTN1, ANO1, FARP1, DUSP16, MRGPRX1, EXOC3L1, ROS1, TIAM1, LEP, KCNG4, MUC7, CLVS1, ADAMTS17, KCNA1, TMPO, DNER, ZNF555, ANKRD52, OR4D9, ANKMY1, C18orf63, NOL9, B4GALNT4, ADGRF3, NUP133, MCC, HAND1, TINF2, GAA, NOTCH2, DUSP10, NACAD, GREM1, KCNJ16, SP100, ADAM2, BTN3A3, AZU1, C2orf78, MEGF6, KCNS3, ARHGAP39, DYNC1I1, PCDHA12, KMT2D, TMPRSS13, ANK3, GANAB, KCNH4, EPHX4, DNAH6, PLCH2, KAT2A, LPA, ENTPD8, COL22A1, PIGQ, PCSK7, OR8J1, PKHD1, H2AC16, OR2T10, SLC39A1, COL3A1, EIF3A, PIK3CG, KIFBP, RAB11FIP3, GPR88, OR5T3, TMPRSS9, GREB1, ZBTB10, RIPOR1, SPATA31D1, ALB, ADGRG2, CHD1, DNPH1, LAMA3, MMP16, SEL1L2, RASSF5, TRPC3, A2M, ACSM5, GLIS3, ZNF787, PECR, SIRPG, GRIK3, FNDC1, SYNC, CCDC171, EFS, PLEKHM2, SHC2, PCDHB10, PCDHA3, CNR1, FLG2, MMP2, HSPG2, MYO1H, AGPAT1, SMCHD1, OR3A3, RPL27, ARHGAP6, ATP2A2, APBA2, ATRNL1, DHX32, ATCAY, ABCC8, DUSP18, CHRDL2, TRMT10A, AIMP2, SELP, ISY1, DNMT3B, ITGB6, MCM2, OVOL2, COL17A1, HSP90B1, PKN2, PROM2, VPS28, PRDM8, SRRM4, XBP1, MAN1A1, KLK14, SORL1, PIK3R4, TPO, PTK2, SLC41A3, COL2A1, PCDH18, OR2AK2, SMTNL2, KRT20, ZNF442, CST6, PDZD4, C10orf71, ASB13, HTR2A, MYO15A, ST6GALNAC5, SKIC3, RAG1, H4C5, PIN1, BRIP1, RREB1, IL17B, CREB3L3, KIR3DL3, CYP4F3, DNAJC5B, NEIL2, MB21D2, KIF9, KCND2, VPS8, MICAL3, ZSCAN22, TJP2, PCDHB14, ARHGAP12, FAM221B, DGAT2L6, CARMIL2, OR2F2, PACSIN1, KIF13B, SLC27A4, NPFFR2, ACO2, CNGB1, SEMA3D, ZNF407, DZIP1L, C5AR2, CEP76, PTGES, ABI3BP, TNNT3, MRNIP, ATP10D, PLCE1, FRRS1, SLC4A11, PC, KANSL1, ABCB5, LCN12, MICALL1, DDO, PLK3, DCAF4L2, ZNF714, ZNF891, HHIPL2, CHADL, RUNX1, TRPS1, UTRN, TFAP2C, MYLK3, MYO10, SBF2, AMMECR1, MAGI1, WIPF2, GIPC1, BCAT2, MSANTD1, PLCB1, NODAL, ZNF441, KLHL29, STAB1, KHDC3L, SLC35G6, TNS4, CLDN18, ZNF557, PLEKHA4, CNOT2, R3HDM1, GPR37, ZMYND15, TIGIT, INHBC, PRPH, ADAM11, AFAP1, PTPN1, TNR, TERT, WDR72, RP1, OSM, TDRD1, CYP4F2, GDPD2, ZNF609, ACSS1, UMODL1, ARHGAP4, PEX10, ATM, MIB2, PAGR1, ALDH1L1, MSN, ANXA4, OR8A1, IFTAP, ECE1, NYAP2, BTN1A1, ABCA2, ATP8A2, CNPPD1, PAPPA2, FSAF1, PCDHGC4, MYCBP2, FGF13, FADS6, PCDH17, EMILIN2, PADI1, SEMA7A, ARL13B, ZNF618, GLYAT, DTNA, CRYBB1, CHRM2, HOXA2, WDR86, NOL4, MAD2L1, REV1, FMN1, XRRA1, TRRAP, LTAP1, ADAMTS18, FIGN, HMX1, SLC26A3, NQO1, SCRN1, MED16, TFDP1, LHX9, IRAK4, FHIP2A, CSN3, MPO, ACE, MYH13, SPEF2, TDRD6, RBM45, PARL, PRDM1, OSBPL3, CACNG8, SCN5A, IL2RG, HPSE2, EXOC6B, GPAT2, TATDN3, CCDC33, NOS1, SKIDA1, ZNF81, TEX261, DNAH5, CSMD1, EDEM2, ANKRD17, SALL3, ERCC3, CDH9, USP11, MED19, PCDHGA4, MORN1, SLC6A2, PLPPR1, TELO2, PLA2G2A, FBXO17, ZNF507, REPS2, MCMBP, CLEC16A, OVOL3, ZFHX4, TMEM151A, MIA3, CACNA1E, HUWE1, FOXB1, GTF3C3, EOMES, LMAN2, LMTK3, RASGRF1, FAAP100, DST, SEC14L1, CSNK1G2, BAZ1B, CPNE2, ANKIB1, TAPBP, PKLR, LARP6, HAS1, PARP2, ZSCAN18, FMO3, DNHD1, KRTAP19-6, PCDH15, SCRT2, ZNF841, CHERP, EVI5, RHOBTB1, SLC16A7, MAGEB4, FEZF2, TTC12, HSF1, TM9SF4, ASAP2, CTNNA2, TMPRSS15, ACP2, SCPEP1, GON4L, ZFYVE26, TTPAL, FTSJ3, EPPK1, AUTS2, PPP4R1, ZNF160, ADGRV1, KCNK12, MTMR9, AIFM2, CDH18, ZNF804B, ODAM, AHCYL2, MYO1A, DCAF8L2, LCN6, ZFP64, GPR50, IZUMO2, ZC3HAV1, IFT140, TSLIG3C, CCDC169-SOHLH2, CTSB, TEP1, ZNF182, OR5I1, KAZN, NAV1, ZNF595, ADAMTS16, ERICH3, MYH7, NRG1, AEBP2, CWC25, MSRB3, LRP8, HCN3, ARAP1, H2BC5, BRPF1, RIMBP2, DLGAP4, RDH10, SCN1A, SETD2, BTN2A2, FHOD1, SRPK2, FOXO1, GPR83, ODAD2, ULK1, RAB5C, NAGK, ZDHHC15, VSX1, CYP11A1, OR5H6, SIGLEC12, MRGPRF, RABEP1, ANKRD34B, FPR2, ATP1B2, SLC35A4, EYA2, SIGLEC6, HSP90AB1, BRINP3, MCTP2, DOCK6, PDHA1, MUC20, LRRC66, ZNF613, PLEC, ADAMTS20, MUC22, MINAR1, CHD9, CEP126, BRSK2, CCDC102B, NELL1, OSBPL1A, ZP2, DYRK2, MUC16, INTS10, LIFR, DPEP2, COL8A1, ZEB1, ACAP3, ATIC, BMF, ADAM15, SH2D4B, TRIM62, STMN2, FCN3, MGME1, BTBD19, GALNT4, SLC6A17, PCNT, EPN1, POLE, C6orf118, AGXT2, AP1AR, SEMA5A, PLEKHG6, COL6A5, CCND2, POLA1, CYP24A1, MYOCD, UNC80, CDCP2, TIMP4, LRP1, PRSS16, PCDHGA11, NLRP3, LYST, CFAP47, WWC3, SMARCAL1, ADHFE1, LGSN, MAP2K7, C11orf16, KRT37, RASGRF2, ERBB4, TSNAXIP1, ZNF843, LMTK1, MAPK4, TENT5C, RASGRP3, HOMEZ, AGPAT4, FASN, NADK, HBE1, CDC25A, CMTM3, ARID5A, PRDM2, GAL3ST2, MAGEB3, LAMA1, DROSHA, MEX3B, USP24, AKR7A3, ABL1, SOWAHC, MRC2, EPHB2, PRKD3, TARP, LRFN2, KIF15, LHCGR, HYAL1, CARNS1, RASGEF1A, PES1, CORT, CMYA5, ADAM9, MICALL2, SAMD11, BMPR1A, MEF2B, KIAA0319L, RPAP1, FZD1, LEMD2, CCDC166, GOLGA1, ATP12A, ZZZ3, OVCH1, ONECUT1, NLRP8, PCDHB15, EPS8L2, KIAA0930, BOC, DOCK10, UNC5D, L3MBTL4, CFAP144, CD80, ITIH6, TAB3, SLC22A12, MYRF, SERPINB9, CDCA2, PRDM5, SGIP1, PCNX2, C6, SPATA2L, VPS9D1, UPRT, CELSR2, PHLDA1, ZBED4, BCL2L13, GAB3, HSPBP1, DNAJA4, LGALS14, CDK13, GPR179, ELOA, TIAM2, VPS51, WDR33, RGS12, PRR35, ADAM8, CAPN15, SUZ12, PI4KB, C14orf180, CLPTM1, RBMS3, BRAP, HCN4, MOBP, NCR1, MBLAC2, FAAH2, CBX6, RTP1, CCDC80, KNDC1, AMPH, GUK1, ENPP5, RECQL5, WDR83, H4C8, GPR137, ZC3HC1, TSC22D3, PYCR1, BMP1, SPTBN4, CASZ1, COMMD3, FZD9, MED14, ITGB5, CEL, NELFA, IQSEC1, UCN, THBS4, PLXND1, ST6GAL1, GRAMD1B, HPF1, SLC28A3, KIAA1755, PCSK5, OR2G2, CHRNB1, NOS3, PCGF6, NDUFS2, CEP290, ZC3HAV1L, ANAPC5, MMP25, DCBLD2, ENTPD7, RPH3AL, HP, TP53BP1, BNC2, SLC2A12, ZNF429, BIRC6, GASK1A, COL4A3, FLRT1, NGFR, KHDRBS3, STK40, TNFSF13B, IGSF9B, EPHA5, ZNF567, BPIFB1, MED12, GP6, ETNPPL, SERPING1, LRRC1, FERMT1, SRMS, SYT15, CAPN13, HPS4, SFRP4, HEATR4, NCAPD2, PXDNL, KIF1A, UNC5C, BTBD6, ACBD3, DEFB128, SV2A, CNTNAP5, ANKRD11, FRMPD4, NMUR2, TIPE3, C14orf132, PIEZO2, MBD5, CCDC178, NSD3, CELSR1, KMT2A, CHL1, CTC1, AMH, ST18, OR6Y1, FOXJ1, RIC8B, LRP1B, C19orf67, PPP1R11, ADAMTSL3, BMS1, JAK1, XYLT1, PRSS12, SPCS1, ZNF616, SERPINF2, GREB1L, ECE2, WDR6, ZNF766, EML2, SLC16A10, MGAM, KLK6, TFRC, PITPNM1, LY75, ZNF607, MYO6, LGR5, CBLL2, CSTF2, DNAAF3, CACNB1, CUBN, SPX, ATP8B4, MARCHF10, FAM184B, ADGRF4, ERI2, ZNF548, RNF14, C8orf33, FAM193A, LRIF1, CLCNKA, KALRN, PDE8A, EML1, EPHA7, CHRM1, EFCAB11, NEK5, CSH1, FGF2, TGFB1I1, ASB5, OGFRL1, PILRA, COPB2, MAP7D1, ACTL7B, TLE4, OR10A6, ASPHD1, NID2, SLITRK2, OR52E6, AGAP2, USP34, TOMM40, LRIT2, LDB2, LAMC3, GHR, TMTC2, BUD13, COL4A6, MANEAL, DDX31, DUS3L, LENG8, ABCB7, ELAVL4, FCRL1, CYP4A11, ZNF236, PLXNA4, DBN1, ZNF282, CNTFR, SOX21, FBXO9, GRM4, GOLGA3, FGB, PDYN, TENM1, FCRL5, ARHGEF6, CDH7, TMEM200A, GPR137C, TMEM237, OR52L1, SLC7A9, ENAM, CRLF1, SLITRK6, MCM3, FCGBP, ZNF99, NGEF, SMG7, NEXMIF, C1QTNF3, ASXL1, HELZ2, PIK3CA, LAMC2, EVA1B, GPAM, ZNF14, H4C2, SH3D19, INA, FBXO3, B3GAT1, CACNA1I, PIEZO1, IGF2, PLPPR4, SCYL1, PYGB, CEACAM1, ZNF536, TSEN54, CHST2, KIFC1, ZNF480, NAP1L2, ZDHHC5, DCTN2, NR5A1, H2AC7, FAM186A, ATG9A, CBFA2T3, DBNDD2, CNTN3

Column: NIHMS814330-supplement-5.xlsx-Sheet1-Unnamed_1
Caption: M-WES was performed on the genomic DNA from 1**3**
Genes (50): PIK3CA, ZNF750, TRRAP, XRCC3, MAN2B2, KYAT1, CEP131, BNC2, BIRC6, FGF8, TP53, ACO2, MAGEB10, LIFR, BRCA2, ZC3HC1, DNMT3B, CS, PTPRD, NOTCH1, FRMPD4, PNLDC1, MAD2L1, NAV3, ZFAT, PRDM1, NOD2, ITPRID1, ZNF14, CASZ1, ARHGAP44, SLIT1, LAMB2, KMT2A, INPP4B, FOXO1, NFE2L2, ETNPPL, ICE1, BMP2K, FGFR2, SELP, ARID5A, LOXL2, KRTAP19-6, FBXO3, CD48, FSIP2, PIK3R4, GNAS

Column: nihms814330.nxml--Cancer_gene
Caption: branched cancer genes, current M-WES approach markedly increased the sensitivity of the detection rate (**Table 1**)  Prevalence of non-silent mutations in ESCC (within-patient versus within-region)TP53KMT2DNOTCH1FAT1ZNF750FAM135BNFE2L2PTPRBATMBRCA2CREBBPKMT2ANOTCH2FAT2KEAP1MTORTP53BP1KITPIK3CAATRBRIP1TSC1
Genes (22): TP53BP1, PIK3CA, BRCA2, TP53, ATM, KMT2A, NOTCH1, ATR, NOTCH2, FAT2, TSC1, BRIP1, FAT1, PTPRB, FAM135B, CREBBP, KIT, NFE2L2, ZNF750, KMT2D, MTOR, KEAP1
